Paper: PMC7652664
Gene lists read by software from the paper's tables and supplementary files (Rummagene). Names were converted to human gene symbols, whatever the organism studied; row order is not kept.

Column: kjim-2020-410.nxml--Gene
Caption: (GLUT9; SLC2A9) allows intracellular UA to exit through the basolateral side of the cells (**Table 1**)  Renal urate transporters and associated conditionsSLC22A12SLC2A9ABCG2SLC17A1SLC17A3
Genes (5): ABCG2, SLC22A12, SLC2A9, SLC17A3, SLC17A1
